Paper: PMC13615425
Gene lists read by software from the paper's tables and supplementary files (Rummagene). Names were converted to human gene symbols, whatever the organism studied; row order is not kept.

Column: v1.xml-TABLE_2-Genes
Genes (10): PUS10, UBASH3A, TNFSF18, ATXN2, IL12A, RGS1, TAGAP, BLTP1, ZMIZ1, NFIA

Column: TAN-108-e70972-s001.docx-0-Genes
Genes (9): BLTP1, ZMIZ1, PUS10, UBASH3A, TAGAP, IL12A, ATXN2, NFIA, RGS1
